Paper: PMC6516676
Source: Rummagene, which extracts columns of genes from supplementary tables. Genes are given as human symbols even where the study used another organism, and not in the table's order.

Column: pone.0216862.s006.xlsx-Figure_5_left-Raw_data_from_cytokine_measurements_of_cell_culture_supernatants_from_MSC_treated_with_indicated_agents_Il1b_PTCH_PTCL; pone.0216862.s006.xlsx-Figure_5_right-Raw_data_from_cytokine_measurements_of_cell_culture
Caption: of MSC by stimulation with PTS0h compared to negative control (MSC in Alpha-MEM alone, **S2 Dataset**)  Raw data Figs 3 and 5.(XLSX)  Click here for additional data file
Genes (5): CCL2, CXCL1, IL10, IL6, VEGFA
